Paper: PMC7058518
Gene lists read by software from the paper's tables and supplementary files (Rummagene). Names were converted to human gene symbols, whatever the organism studied; row order is not kept.

Column: 41380_2019_463_MOESM1_ESM.docx-3-Principal_component
Caption: Our approach to derive polygenic resilience scores for SZ is presented schematically in Fig. **1**  Supplementary Materials
Genes (11): BBS9, C12orf57, C2, C3, C4A, C5, C6, C7, C9, PLAC8, SUPT20H
